Paper: PMC11245919
Source: Rummagene, which extracts columns of genes from supplementary tables. Genes are given as human symbols even where the study used another organism, and not in the table's order.

Column: main.nxml-Table_1-Genes
Genes (24): MDH2 MYH2 SDHB PFKM CPT1B PHKG1 PGM1 MYH1 CD36 COX5A CPT2 NDUFA1 ENO3 CACNA2D2 NDUFB8 MYH7 PHKB MYH4 PKM CS IDH2 ACSL1 FABP3 UQCRC2
